Paper: PMC10771427
Gene lists read by software from the paper's tables and supplementary files (Rummagene). Names were converted to human gene symbols, whatever the organism studied; row order is not kept.

Column: 41467_2023_44683_MOESM4_ESM.xlsx-Supplementary_Data_3-Unnamed_9
Caption: or drug-induced PAH (n = 454, 429 after exclusions/quality control) and controls (n = **1**)  Supplementary Data 1-10
Genes (486): SPECC1L, ATP5MC2, DNAH10, BICC1, CDHR2, ZNF606, PBX4, GASK1A, CCDC57, TSPAN5, PRDM2, ADAM32, SLC36A1, SHFL, EPHB1, STARD9, CAMK2D, SAMD12, BANP, CTSG, RAD54L2, MIER2, SHH, LOXL1, ACOT11, SHANK2, OR2S2, SLC47A1, DRC8, MAML3, MIB1, POLDIP3, ATP1B3, RNF135, FBXO16, GTF3C5, SNRK, CCRL2, FADS6, TMEM100, GSTA2, LRRC1, TMEM17, ZBTB16, CABIN1, MYO9A, PRKDC, NELFCD, RTTN, CLNK, DENND1B, GNG7, PPFIBP2, NOTCH3, VPS54, CPNE2, MBNL2, RNASE2, CLIP4, KIAA0319L, GRAP2, GGTLC1, NR3C1, LOC728743, ST3GAL3, ERICH1, CRIP3, BCAS3, RPL26L1, HECA, HIP1, LRPPRC, ACTN1, NCKAP5, ERCC2, AGPAT4, PLEKHA6, CELA2B, MAT1A, MKRN1, PRIM2, AAMDC, CAMP, BDP1, UBTD2, FAM171A1, CHST6, EHBP1, EPB41L4B, YPEL2, NBEA, C11orf65, GFOD1, KCNQ1, PSMA6, BRIX1, PPM1H, HEG1, ZNF853, GRB10, FPR3, TRAK2, PHF20, RAD51B, AXL, AHCY, DNMT3A, MSL2, SORBS2, ADAMTSL3, SCFD2, FTO, LRRC75A, SBF2, SRRT, CBY3, ERFE, GPN3, GPR179, LAPTM4A, PBX2, OSBPL9, CTSZ, CPA6, KIAA1549L, PARD3, DHRS7B, ZNF256, PGD, SLC19A1, IL16, SCN8A, ATP8A2, CHST3, LCMT1, TESK2, ARL2BP, MACROD2, FGD3, GLE1, SHLD1, NDRG2, SLC38A1, CUL7, P4HA3, TRMT1, PIGA, NDFIP1, C12orf76, FOXP1, EML6, MTMR6, SPRR2D, FOXO1, SH3PXD2A, CACNA1D, PKM, ZNF358, ZNF185, KLF12, KLHL8, HCN4, TUBA4A, SLC5A6, CCL16, TTC29, MCM10, TNFRSF10A, ACTR6, DGKG, HDC, ADCY2, PRXL2A, SETBP1, WDTC1, CCNC, DRC9, UBE2N, RBM47, PSRC1, DNAH11, RFTN1, CCDC12, GIMAP1, STON1-GTF2A1L, EXOC2, RGS13, ELOVL2, EIF3G, STK39, SDR42E1, TMEM45B, MVP, PTPN4, ADGRA2, ASNS, CCR1, FAM13A, GRB2, NCOA2, NDUFS2, CSF2, PLEKHA5, SEMA5B, GOLM2, PYM1, RORA, ABCG1, KRTAP4-3, STOX1, RBM19, NDRG1, ZNF701, SNAI1, SKI, EMC1, VWA3B, MUCL3, BMERB1, CERS6, CASZ1, C11orf71, MEFV, PRDM16, AP2M1, FAT1, PLEKHA1, CREB3L2, LIPA, SNRPB, SPEM2, DNASE1L3, TLCD2, DPYSL2, DLL4, PFDN2, MKNK1, MAP2K3, MCCC1, SERP2, PML, NEK5, FER1L5, ARHGEF25, ERG, PIK3CA, JDP2, RCVRN, CDK17, HLA-DMB, ETV6, TGFA, TCF7L2, NR1I2, VWF, ANKRD11, ZNF667, QRSL1, ZNF549, MINDY3, PARN, DIP2C, ROGDI, CST4, CNBD2, ELK3, KRTAP10-11, HJV, CUX1, PLXNA2, ATF6B, TMCC1, PRRT1, IWS1, ARL2, INSR, ZFPM2, C6orf118, LDLRAD2, ZNF554, TMOD3, MICAL2, KMT2C, ZMYM2, S100A7A, DRG1, OXT, CORIN, ZNF160, EFR3B, CRB1, SETD1B, ICA1, FMO1, UEVLD, INHBA, EGFL7, CEP112, PSMD1, SPRYD3, ATP2A2, TSEN2, ARMC9, SORBS1, SV2C, MSI2, PLGLB2, RCSD1, VPS41, USF2, MYBPC2, BMP10, COL11A2, PYY, PHKB, ARHGAP25, B3GNT7, BLK, BCAN, PRDX5, MOGAT3, SLC22A23, ZHX2, ENPEP, UBE2E2, NUP210L, NHSL3, SNX29, APBB2, LRRC28, HRC, ZNF816, LTBP2, FGGY, ZNF827, DENND4B, SSTR3, ZNF808, MRAP2, ELAPOR2, RBPMS, CASP7, ZNF346, CDH5, EHF, ADAM12, STX1B, FCAR, PLEKHG5, UTP23, CDKAL1, REEP3, HS3ST2, ST3GAL2, TRERF1, DCAF8L1, ABCC4, ZNRF1, BST1, RNF7, ARL8B, MRTFB, TRAF3IP3, RELB, MEIS2, DISC1, SLC6A4, CPEB4, PFDN6, CASP14, RPTOR, CACNA1C, RBM17, TNIK, CDKN1C, PLG, SCIMP, PELI3, BTF3L4, ARHGAP26, SOCS3, KAT6B, CHRM5, ICA1L, MAPKAP1, COMMD1, PYROXD1, KLHL40, RASGRP2, PRKCH, L3MBTL1, TFF3, PATE4, RPL18, ZC2HC1B, LSM14B, STARD10, KEAP1, ICE1, AAGAB, MEF2D, RAB32, VKORC1L1, JUN, COQ10B, SVOP, CCDC27, PPP1R12B, AP2S1, AVPR1B, ZDHHC16, MAP3K14, SEC14L6, LRRC8A, FAT2, MET, WDR7, SLC24A4, DCAF5, FSTL1, DOCK2, MEIS1, SH3TC2, UBR4, KL, INSYN2B, RBPJL, SPDYE4, NCK2, DYNLT2B, ATP8B4, ERICH6B, RCAN2, GYPB, PDE6A, ERBB3, HHAT, CMIP, LZTR1, API5, TGFB1I1, ANKRD33B, DENND2D, RELA, P2RY6, ADGRF3, ZBTB47, BCAM, ZNF607, PLSCR1, SESTD1, MFSD6, MESD, ZDHHC14, PEX19, ADCY9, CPVL, ACOXL, GNL1, EXT2, WDR70, NAV2, GDI2, UCK2, RNASE12, CRADD, S1PR3, TIPE3, UBAC2, SLAMF6, ORC4, PSMD2, PRSS36, SC5D, KRT80, ARHGEF10, RAPGEF5, TMEM184B, KIF5C, NANOG, PFKL, MAST2, NBPF20, LASP1, TTC23L, KANK1

Column: 41467_2023_44683_MOESM4_ESM.xlsx-Supplementary_Data_4-Unnamed_12
Caption: or drug-induced PAH (n = 454, 429 after exclusions/quality control) and controls (n = **1**)  Supplementary Data 1-10
Genes (7): TUBB1, ZNF678, PRELID3B, COG6, ATP5F1E, NELFCD, CTSZ

Column: 41467_2023_44683_MOESM4_ESM.xlsx-Supplementary_Data_5-Unnamed_1
Caption: or drug-induced PAH (n = 454, 429 after exclusions/quality control) and controls (n = **1**)  Supplementary Data 1-10
Genes (16): ENG, CAV1, SMAD1, SMAD4, SOX17, ABCC8, TBX4, ATP13A3, GDF2, ACVRL1, SMAD9, BMPR2, AQP1, BMP10, EIF2AK4, KCNK3

Column: 41467_2023_44683_MOESM4_ESM.xlsx-Supplementary_Data_6-Unnamed_1
Caption: or drug-induced PAH (n = 454, 429 after exclusions/quality control) and controls (n = **1**)  Supplementary Data 1-10
Genes (18): EDN3, FOXO1, SLC25A15, MRPS31, JMJD4, SNAP47, COG6, CTSZ, ELF1, GNAS, PRSS38, ZNF678, WNT3A, WNT9A, ZNF831, TUBB1, ATP5F1E, NELFCD

Column: 41467_2023_44683_MOESM4_ESM.xlsx-Supplementary_Data_7-gene; 41467_2023_44683_MOESM4_ESM.xlsx-Supplementary_Data_7-gene_1
Caption: or drug-induced PAH (n = 454, 429 after exclusions/quality control) and controls (n = **1**)  Supplementary Data 1-10
Genes (18): BRD4, TET2, DNMT3A, HDAC4, HDAC10, HDAC7, HDAC8, HDAC9, DNMT1, HDAC5, HDAC2, TET1, HDAC6, HDAC11, TET3, HDAC1, HDAC3, EZH2
